Gene lists read by software from the paper's tables and supplementary files (Rummagene). Names were converted to human gene symbols, whatever the organism studied; row order is not kept.

Genes (6): CXCL10 MMP3 ICAM1 PTGS2 TLR4 CCL5
Column: cells-09-01689.nxml--Gene_Name
Caption: RANK ligand (RANKL) primer pairs were from Qiagen, and primer sequences are summarized in **Table 1**  List of the sequence of gene primersIL-1βIL-8ICAM-1GM-CSFCCL5CXCL10MMP-3COX-2TLR-4

Paper: PMC7408546
